Paper: PMC8921505
Source: Rummagene, which extracts columns of genes from supplementary tables. Genes are given as human symbols even where the study used another organism, and not in the table's order.

Column: fmolb-09-805235.nxml--Gene
Caption: ICM-specific genes with the criteria of an FDR <0.05 and |fold change| >1.5. Consequently, 15**3**  List of 91 downregulated ICM-specific genesASNSCDK2AP2RARRES1ATP1A1XISTKLHL41S100A9TXNRD1CDC37L1NPTX2TGM2GPX3NAMPTFHL1MAFFPALLDIL1RL1DDX3XCLIC4HSP90AA1LYVE1TUBA3CSLCO4A1MT1XSLC38A2FLNCMT1MLMCD1CCT2SLC19A2PDK4PLA2G2ACYP4B1SERPINA3CNN1FCN3PTX3ANKRD2CD163SERPINE1GLULNRAPFKBP5HOPXMYOT
Genes (45): DERL1, IFRD1, ATP1B1, FOSL1, CDKN1A, TIMP1, EIF1AX, GNL3, YBX3, DDX39A, HSPD1, ID1, MYH6, ATF3, DNAJB1, TIMP4, MTHFD2, MAP2K1, PLEKHO1, NFIL3, IRS2, ITGA5, BCL6, PNP, OGDH, FADS3, PDLIM5, SLC22A5, SRGN, POR, CSDC2, BAG3, AMD1, MYC, THBS1, TNFRSF11B, SLC38A1, GLRX2, ADH1B, TRAM1, PCNT, CD164, FERMT2, EDNRB, STAT3

Column: fmolb-09-805235.nxml--Gene_1
Genes (44): MYOT, MT1M, MT1X, TGM2, PALLD, CDC37L1, SERPINE1, FCN3, FHL1, MAFF, SLC38A2, NPTX2, FKBP5, NAMPT, PTX3, SLCO4A1, SLC19A2, TXNRD1, HOPX, CDK2AP2, RARRES1, TUBA3C, CD163, NRAP, ASNS, ANKRD2, S100A9, CLIC4, CNN1, SERPINA3, PDK4, FLNC, KLHL41, CCT2, PLA2G2A, DDX3X, ATP1A1, GLUL, CYP4B1, LYVE1, HSP90AA1, GPX3, LMCD1, IL33R
